Source: Rummagene, which extracts columns of genes from supplementary tables. Genes are given as human symbols even where the study used another organism, and not in the table's order.

Genes (6): CD44 EXT1 EXT2 HIF1A HMMR SELL
Column: Table1.docx-0-GAPHD; Table3.docx-0-Gene; Table5.docx-0-Gene

Genes (21): AKT2 EXT1 EXT2 FUCA1 GALNT10 GALNT11 GALNT14 GCNT2 HBEGF HIF1A HMMR MAN1A1 MOGS MUC1 PDGFB RPS6 SDC4 SELL SIGLEC7 TNF TNFRSF25
Column: Table2.docx-0-Gene

Genes (724): ABHD17A ABI3 ACAP2 ACTB ACTG1 ACTN1 ACTR2 ADGRG1 AHNAK AIF1 AKAP13 AKR1C3 ALDOA ANP32A ANXA1 ANXA2 ANXA5 ANXA6 AP1S2 AP2S1 APBB1IP APLP2 APMAP APOBEC3G APRT AQP3 ARF1 ARHGAP15 ARHGDIB ARL4C ARL6IP4 ARL6IP5 ARPC1B ARPC3 ARPC5 ARPC5L ATP5F1A ATP5MC1 ATP5MC2 ATP5MC3 ATP5ME ATP5MF ATP5MK ATP5PD ATP5PO ATP6V0B ATP6V0C ATP6V0E1 B2M BANK1 BBLN BEX3 BIN1 BIRC3 BLK BLNK BLVRB BRI3 BRK1 BST2 BTF3 BTG1 C12orf57 C12orf75 C1orf162 C1orf21 CALM3 CALR CAMK4 CAP1 CAPZB CAST CAVIN2 CCL4 CCL5 CCND2 CCND3 CCR7 CD14 CD151 CD180 CD2 CD247 CD27 CD37 CD38 CD3D CD3E CD3G CD44 CD48 CD52 CD53 CD63 CD68 CD7 CD74 CD79A CD79B CD81 CD8A CD9 CD99 CDK2AP2 CDKN2D CEBPB CEBPD CEP78 CFD CFL1 CFP CHCHD2 CHST12 CISH CKLF CLEC2B CLIC1 CLIC3 CLU CMC1 CMTM5 CNBP COMMD6 CORO1A COTL1 COX4I1 COX5A COX5B COX6C COX7C COXFA4 CPVL CRELD2 CRIP1 CSF3R CST3 CST7 CSTA CSTB CTSA CTSC CTSD CTSS CTSW CX3CR1 CXXC5 CYB5R3 CYBA CYBB DBI DDIT4 DDOST DDX5 DENND2D DERL3 DNAJB11 DUSP1 DYNLL1 EAF2 EDF1 EEF1A1 EEF1B2 EEF1D EEF1G EEF2 EFHD2 EIF3E EIF3F EIF3G EIF3H EIF3K EIF3L EIF4A1 EIF4B ELL2 ELOB EOMES ERLEC1 ERP29 ETS1 EVI2B EVL F13A1 FAU FCER1G FCER2 FCGR3A FCMR FCN1 FCRL6 FCRLA FERMT3 FGFBP2 FGL2 FGR FKBP11 FKBP1A FKBP2 FKBP8 FLNA FLT3LG FOS FPR1 FTH1 FTL FUS FYB1 GABARAP GAPDH GBP5 GCA GDI2 GIMAP4 GIMAP5 GIMAP7 GLIPR1 GLRX GMFG GMPR GNAI2 GNAS GNB2 GNG11 GNG2 GNG5 GNG7 GNLY GNPTAB GP9 GPSM3 GPX1 GPX4 GRAP2 GRB2 GRN GSTK1 GSTP1 GZMA GZMB GZMH GZMM H2AC6 H3-3A H3-3B H4C3 HBD HCLS1 HCST HEBP2 HERPUD1 HIGD2A HINT1 HLA-A HLA-B HLA-DPA1 HLA-DPB1 HLA-DQA1 HLA-DQB1 HLA-DRA HLA-DRB1 HLA-DRB5 HLA-E HM13 HMGB1 HMGN2 HMOX2 HNRNPA1 HNRNPDL HOPX HSP90AA1 HSP90AB1 HSP90B1 HSPA5 HSPA8 HVCN1 ICAM3 ID2 IER2 IFITM1 IFITM2 IFITM3 IGFBP7 IGLL5 IL17RA IL2RB IL2RG IL32 IL7R ILK IQGAP1 IRF1 ISG20 ITGA2B ITGB1 ITGB2 ITGB3 ITGB7 ITM2A ITM2B ITM2C JAK1 JAML JCHAIN JPT1 JUNB KDELR2 KIF2A KLF2 KLF6 KLRB1 KLRD1 KLRF1 KLRG1 KRTCAP2 LAMTOR1 LAMTOR4 LAPTM5 LBH LCK LCP1 LDHB LEF1 LGALS1 LGALS2 LGALS3 LIMD2 LIMS1 LITAF LMAN1 LMAN2 LRP1 LRRFIP1 LSM7 LSP1 LST1 LTB LY6E LYZ MACROH2A1 MAL MANF MATK MAX MBNL1 MCL1 MFSD1 MIF MMD MNDA MORF4L1 MPEG1 MPIG6B MPP1 MS4A1 MS4A6A MT-ATP8 MT-CO1 MT-CYB MT-ND3 MT-ND4L MT2A MTPN MYBL1 MYC MYDGF MYH9 MYL12A MYL6 MYL9 MYO1F MZB1 MZT2B NACA NAMPT NAP1L1 NCF1 NCF2 NCOA4 NCR3 NDUFA3 NDUFAF3 NDUFB1 NDUFB11 NDUFB2 NDUFV2 NFATC2 NHERF1 NIBAN3 NICOL1 NKG7 NME1-NME2 NOP10 NOP53 NOSIP NPC2 NPM1 NRGN NSA2 NUCLEOLIN OAZ1 ODC1 OPTN OST4 OSTC P4HB PA2G4 PAK2 PARK7 PARP1 PARVB PAXX PCED1B PDIA3 PDIA4 PDIA6 PDLIM1 PEBP1 PF4 PF4V1 PFDN5 PFN1 PGD PGLS PGRMC1 PIK3IP1 PIM2 PKM PLAAT4 PLAC8 PLEK PLEKHF1 PLPP5 PNISR PNRC1 POLR2L POU2AF1 POU2F2 PPBP PPDPF PPIA PPIB PPP1CA PRDX1 PRDX4 PRDX6 PRELID1 PRF1 PRKAR2B PRKCH PRMT1 PRSS23 PSAP PSMA7 PSMB10 PSMB3 PSMB9 PSME1 PSME2 PTGDR PTGS1 PTPN4 PTPN6 PTPRC PTPRCAP PTPRE PYCARD PYHIN1 R3HDM4 RAB11A RAB31 RABAC1 RAC1 RAC2 RACK1 RALGPS2 RAN RAP1B RASSF1 RBIS RBX1 RCSD1 RGS10 RGS18 RHOA RHOG RHOH RIPOR2 RNASET2 RNF11 RNF130 RNF149 RNF213 ROMO1 RPL10 RPL10A RPL11 RPL12 RPL13 RPL13A RPL14 RPL15 RPL17 RPL18 RPL18A RPL19 RPL21 RPL22 RPL22L1 RPL23 RPL23A RPL24 RPL26 RPL27 RPL27A RPL28 RPL29 RPL3 RPL30 RPL31 RPL32 RPL34 RPL35 RPL35A RPL36 RPL36A RPL36AL RPL37 RPL37A RPL38 RPL39 RPL4 RPL41 RPL5 RPL6 RPL7 RPL7A RPL8 RPL9 RPLP0 RPLP1 RPLP2 RPN1 RPN2 RPS10 RPS11 RPS12 RPS13 RPS14 RPS15 RPS15A RPS16 RPS18 RPS19 RPS2 RPS20 RPS21 RPS23 RPS24 RPS25 RPS26 RPS27 RPS27A RPS28 RPS29 RPS3 RPS3A RPS4X RPS4Y1 RPS5 RPS6 RPS7 RPS8 RPS9 RPSA RSU1 RUNX3 S100A10 S100A11 S100A12 S100A4 S100A6 S100A8 S100A9 S1PR5 SAMD3 SAMHD1 SARAF SAT1 SCAF11 SDF2L1 SEC11C SEC13 SEC61B SEC61G SEC62 SELENOS SELL SELPLG SERBP1 SERF2 SERPINA1 SH2D1B SH2D2A SH3BGRL SH3BGRL3 SHMT2 SKAP1 SKP1 SLC25A5 SLC25A6 SMAP2 SMARCB1 SNCA SNN SNRPD2 SNRPG SNX3 SOD2 SON SPARC SPCS1 SPCS2 SPCS3 SPI1 SPIB SPN SPOCK2 SPON2 SRGN SRM SRP14 SRRM1 SRRM2 SRSF5 SSR2 SSR3 SSR4 STAT4 STK17A STMP1 STOM STXBP2 SUB1 SUN2 SYNE2 SYNGR2 SYTL1 TAGLN2 TALDO1 TBC1D10C TBCA TBX21 TCF25 TCF7 TCL1A TENT5C TGFB1 THBS1 TIMP1 TKT TLE5 TLN1 TMED10 TMED9 TMEM176A TMEM176B TMEM258 TMSB10 TMSB4X TNFRSF13B TNFRSF17 TNFRSF1B TOMM7 TPD52 TPI1 TPM1 TPM3 TPM4 TPT1 TRAF3IP3 TRAPPC1 TRAT1 TREML1 TRIR TSC22D1 TSC22D3 TSPO TTC38 TUBA1A TUBA1B TUBA4A TUBB1 TXNDC11 TXNDC5 TXNIP TYMP TYROBP UBA52 UBB UBE2J1 UBL5 UQCR10 UQCRB UQCRH UQCRQ VCAN VCL VIM VPREB3 WAS WBP2 WDR1 XBP1 XCL2 YPEL3 YWHAB YWHAH YWHAZ ZAP70 ZFP36 ZFP36L1 ZFP36L2 ZNF706 ZYX
Column: Table4.xlsx-Sheet1-Unnamed_6

Genes (1164): AAK1 ABCC3 ABHD17A ACRBP ACSL1 ACSL3 ACTB ACTG1 ACTN1 ACTR2 ACTR3 ADAM28 ADGRE5 ADGRG3 ADI1 ADIPOR1 ADM AGFG1 AGPAT1 AGTPBP1 AGTRAP AHNAK AHR AIF1 AIG1 AKAP13 AKAP19 AKR7A2 ALDH2 ALOX12 ALOX5AP ALPL ANAPC5 ANKRD12 ANKRD28 ANO6 ANP32A ANP32B ANP32E ANPEP ANXA1 ANXA2 ANXA3 ANXA5 AP2M1 AP2S1 APLP2 APP APRT AQP9 ARF1 ARF3 ARF6 ARGLU1 ARHGAP18 ARHGDIB ARID4B ARL4A ARL4C ARL6IP1 ARL6IP5 ARLN ARPC1B ARPC2 ARPC3 ARPC4 ARPC5 ARPC5L ARRB2 ASAH1 ASPH ASPM ATF4 ATOX1 ATP13A3 ATP2A3 ATP2B1 ATP5F1E ATP5MJ ATP5PF ATP6V0B ATP6V0D1 ATP6V0E1 ATP6V1F B2M B3GNT5 BANK1 BASP1 BBLN BCAP31 BCL11A BCL2 BCL2A1 BCLAF1 BEX3 BID BIN2 BIRC5 BLOC1S1 BLVRB BRI3 BRK1 BSG BTF3 BTG1 BTG2 BZW1 C12orf57 C12orf75 C19orf33 C1orf162 C5AR1 CA2 CALD1 CALM3 CALR CAMTA1 CAP1 CAPG CAPN1 CAPNS1 CAPZA2 CAPZB CARD19 CARHSP1 CAST CAVIN2 CCDC59 CCDC88A CCDC92 CCL3 CCL4 CCL5 CCNB2 CCND3 CCNG1 CCNL1 CCNY CCR1 CCR7 CD14 CD151 CD163 CD177 CD226 CD247 CD300E CD302 CD36 CD37 CD3D CD3E CD44 CD48 CD52 CD53 CD55 CD63 CD68 CD69 CD7 CD74 CD79A CD81 CD82 CD83 CD9 CD93 CD99 CDA CDC42EP3 CDK1 CDK2AP1 CDKN2D CDKN3 CDV3 CEBPB CEBPD CEMIP2 CENPF CENPN CENPW CERS2 CFD CFL1 CFP CHD1 CHPT1 CIB1 CIRBP CIRSR CKAP4 CKLF CKS1B CKS2 CLCN3 CLEC1B CLEC2B CLEC4D CLEC7A CLIC1 CLK1 CLU CMC1 CMIP CMPK1 CMTM2 CMTM5 CNBP CNN2 CNOT1 COBLL1 COMMD6 COTL1 COX7C COX8A COXFA4 CPD CPVL CR1 CRIP1 CSF3R CSGALNACT2 CSRP1 CST3 CST7 CSTA CSTB CTDSPL CTNNB1 CTSA CTSB CTSD CTSH CTSL CTSS CTSW CTSZ CTTN CXCL16 CXCL2 CXCL8 CXCR4 CYB5R3 CYBA CYBB CYLD CYP1B1 CYRIB CYSTM1 CYTH4 CYTIP DAD1 DAP DAPP1 DBI DBNL DCTN2 DDIT4 DDX21 DDX24 DDX3X DDX5 DDX6 DEK DENND3 DHRS9 DMTN DNAJA1 DNTTIP2 DOK2 DOK3 DSTN DUSP1 DUSP2 DUSP6 DUT DYNLL1 DYNLRB1 EAPP EEF1A1 EEF1B2 EEF1D EEF2 EFHD2 EGFL7 EIF2AK1 EIF3E EIF3F EIF3G EIF3H EIF3K EIF3L EIF3M EIF4B EIF5A ELOB EMC3 EML4 EMP3 ENO1 ENY2 EPC1 EREG ERP29 ESAM ETFA ETS1 ETS2 EVI2B EZR F13A1 FABP5 FAH FAM107B FAM133B FAM89B FAU FAXDC2 FBP1 FBXW5 FCER1G FCGR2A FCGRT FCN1 FERMT3 FGFBP2 FGR FHL1 FKBP11 FKBP1A FKBP8 FLNA FLOT1 FLOT2 FMNL1 FNBP1 FNBP4 FOLR3 FOS FOSB FOSL2 FOXO3 FOXP1 FPR1 FTH1 FTL FUS FXYD5 FYB1 FYN G0S2 GABARAPL2 GADD45B GALNT2 GAPDH GAS2L1 GCA GCC2 GGNBP2 GLA GLUL GMFG GMPR GNAI2 GNAS GNB2 GNB5 GNG11 GNG5 GNLY GNS GP1BA GP9 GPAT3 GPBP1 GPI GPR183 GPSM3 GPX4 GRAP2 GRB2 GRINA GRN GSN GSTO1 GSTP1 GTF3C6 GUCY1B1 GYG1 GYPC GZMA GZMB GZMH GZMM H1-10 H1-2 H1-3 H1-4 H1-5 H2AC20 H2AC6 H2AJ H2AZ1 H2AZ2 H3-3A H3-3B H3C2 H4C3 HACD4 HAPSTR1 HBA1 HBA2 HBB HBEGF HBG2 HCST HDGF HERPUD1 HIF1A HIGD1A HIGD2A HINT1 HLA-A HLA-C HLA-DMA HLA-DMB HLA-DPA1 HLA-DPB1 HLA-DQA1 HLA-DQA2 HLA-DQB1 HLA-DRA HLA-DRB1 HLA-DRB5 HLA-E HLX HMG20B HMGB1 HMGB2 HMGB3 HMGN1 HMGN2 HMOX1 HNRNPA0 HNRNPA1 HNRNPA3 HNRNPD HNRNPDL HNRNPH1 HNRNPH3 HNRNPM HNRNPU HOPX HP HPCAL1 HPSE HSBP1 HSP90AB1 HSP90B1 HSPA5 HSPA8 HSPB1 HSPE1 ICAM3 ID2 IER2 IER3 IER5 IFI27L2 IFI30 IFI44L IFITM1 IFITM2 IFITM3 IFNGR2 IKZF1 IL1R2 IL1RAP IL32 IL7R ILK IQGAP1 IRAK3 IRF1 IRF2BP2 IRF8 IRS2 ISCA1 ISG20 ITGA2B ITGAM ITGAX ITGB1 ITGB2 ITGB3 ITGB5 ITM2B IVNS1ABP JARID2 JCHAIN JDP2 JMJD1C JPT1 JUN JUNB JUND KCTD12 KCTD20 KIF2A KLF10 KLF2 KLF4 KLF6 KLRB1 KLRD1 KLRF1 KMT2E KPNA2 KRR1 KRT10 LAIR2 LAMTOR1 LAPTM5 LAT LCN2 LCP1 LCP2 LDHA LDHB LEF1 LEPROT LEPROTL1 LGALS1 LGALS3 LGALSL LILRA1 LILRA5 LILRB1 LILRB2 LILRB3 LIMD2 LIMS1 LITAF LMNA LMO2 LRG1 LRRC25 LSM1 LSM7 LSM8 LSP1 LST1 LTA4H LTB LTBP1 LTF LY6E LY6G6F LYAR LYL1 LYN LYZ MACROH2A1 MAD2L1 MAFB MAGED2 MAL MAP1LC3B MAP2K3 MAP3K8 MAPKAPK2 MARCKS MARCO MATK MAX MBOAT7 MCEMP1 MCL1 MCUR1 MDM4 MED10 MEF2C METTL9 MFSD1 MGAM MGAT1 MGAT4A MGAT4B MGLL MICU1 MIDN MKI67 MLH3 MMD MMP25 MMP8 MMP9 MMRN1 MNDA MPEG1 MPIG6B MPP1 MRPL51 MRPL54 MS4A1 MS4A6A MS4A7 MSN MT-ATP8 MT-ND2 MT1X MT2A MTPN MTRF1L MTURN MXD1 MYADM MYH9 MYL12A MYL6 MYL9 MYLK MYO1G MZT2B N4BP2L2 NAA38 NABP1 NACA NAIP NAMPT NAP1L1 NASP NCF1 NCF2 NCK2 NCOA4 NCOR2 NDRG1 NDUFA6 NDUFAF3 NDUFB1 NDUFS5 NENF NEXN NFIL3 NFKBIA NFKBID NFKBIZ NIBAN1 NICOL1 NINJ1 NKG7 NKTR NOL7 NOP10 NOP53 NOSIP NPC2 NPM1 NRDC NRGN NRIP1 NRIP3 NSA2 NT5C3A NT5M NUCB1 NUCKS1 NUCLEOLIN NUDT1 NUSAP1 NUTF2 OAZ1 ODC1 OST4 P2RX1 P4HB PADI4 PARK7 PARP14 PARVB PCBP1 PCLAF PCMT1 PCNA PCSK6 PDCD4 PDE4B PDE5A PDLIM1 PDZK1IP1 PEBP1 PECAM1 PELI1 PF4 PF4V1 PFDN5 PFKFB2 PFKFB3 PFN1 PGAM1 PGD PGK1 PGLS PGRMC1 PGS1 PHACTR1 PHC2 PIK3IP1 PIK3R1 PIM1 PIM3 PIP4K2A PKIG PKM PLAC8 PLAUR PLBD1 PLEK PLEKHO1 PLIN2 PLP2 PMAIP1 PNISR PNN PNP PNRC1 POLR2E POLR2G POLR2L PPBP PPDPF PPIA PPIB PPIG PPP1R14A PPP1R15A PPP1R18 PPP2R5C PPP6R1 PPT1 PRDM1 PRDM2 PRDX1 PRDX5 PRDX6 PRELID1 PRF1 PRKAR1B PRKAR2B PRKCB PROS1 PRP4K PRPF38B PRPF40A PRR13 PRRC2C PSAP PSMA7 PSMB1 PSMB3 PSMD7 PSME2 PSTPIP2 PTCRA PTEN PTGER2 PTGS1 PTMA PTPN18 PTPRC PTPRE PTTG1 PTTG1IP PYCARD PYCR2 PYGL QSOX1 R3HDM4 RAB11A RAB11FIP1 RAB13 RAB1B RAB27B RAB31 RAB32 RAB37 RAB4A RAB8A RABAC1 RABGAP1L RAC1 RAC2 RACK1 RALGPS2 RAN RAP1B RAP2B RASGRP2 RASSF2 RBM25 RBM3 RBM38 RBM39 RBM8A RBPJ RBPMS2 RBX1 RCAN3 RCN2 RDH11 REL RETN RFLNB RGCC RGL4 RGS10 RGS18 RGS2 RHOA RHOC RHOG RHOH RICTOR RIOK3 RIPOR2 RNASE2 RNF11 RNF125 RNF130 RNF144B RNF149 RNF213 RNMT RNPEPL1 ROGDI RORA RPL10 RPL10A RPL11 RPL12 RPL13 RPL13A RPL14 RPL15 RPL17 RPL18 RPL18A RPL19 RPL21 RPL22 RPL22L1 RPL23 RPL23A RPL24 RPL26 RPL27 RPL27A RPL28 RPL29 RPL3 RPL30 RPL31 RPL32 RPL34 RPL35 RPL35A RPL36 RPL36A RPL36AL RPL37 RPL37A RPL38 RPL39 RPL4 RPL41 RPL5 RPL6 RPL7 RPL7A RPL8 RPL9 RPLP0 RPLP1 RPLP2 RPS10 RPS11 RPS12 RPS13 RPS14 RPS15 RPS15A RPS16 RPS17 RPS18 RPS19 RPS2 RPS20 RPS21 RPS23 RPS24 RPS25 RPS26 RPS27 RPS27A RPS28 RPS29 RPS3 RPS3A RPS4X RPS4Y1 RPS5 RPS6 RPS7 RPS8 RPS9 RPSA RRAS RRM2 RSL1D1 RSL24D1 RSRC2 RSRP1 RSU1 RTN3 RUFY1 RUNX3 S100A10 S100A11 S100A12 S100A4 S100A6 S100A8 S100A9 S100P SAMD14 SAMHD1 SAMSN1 SARAF SAT1 SBDS SCAF11 SCN1B SCP2 SCPEP1 SDCBP SEC62 SELENOW SELL SELP SERF2 SERPINA1 SERPINB1 SERPINB2 SERTAD2 SESN2 SET SF1 SF3B1 SFPQ SGK1 SH3BGRL SH3BGRL2 SH3BGRL3 SH3BP2 SIGLEC10 SIVA1 SKAP2 SLA SLA2 SLC11A1 SLC25A37 SLC25A6 SLC2A3 SLC37A3 SLC39A3 SLC6A6 SLC7A7 SMAP2 SMC4 SMCHD1 SMIM1 SMOX SNAP23 SNCA SNRPA1 SNRPB SNRPB2 SNRPD1 SNRPD2 SNRPE SNRPF SNRPN SNX18 SNX3 SOD1 SOD2 SON SORL1 SP100 SPARC SPI1 SPINT2 SPON2 SPX SQOR SRGN SRRM1 SRRM2 SRSF10 SRSF3 SRSF5 SRSF7 SSR2 SSR4 STAG3 STK17A STK17B STMN1 STMP1 STOM STRAP STX3 STXBP2 SUB1 SUPT4H1 SVIP SYF2 SYNE1 SYNE2 SYTL3 TADA3 TAF10 TAF1D TAGLN2 TALDO1 TAMALIN TAPBP TAX1BP3 TCF7 TFPI TGFB1 TGFB1I1 THBD THBS1 TIMP1 TIMP2 TKT TLE1 TLE3 TLE4 TLE5 TLK1 TLN1 TLR2 TMBIM1 TMBIM6 TMEM176B TMEM219 TMEM40 TMEM50A TMEM91 TMPO TMSB10 TMSB4X TNFAIP3 TNFRSF13C TNFRSF1B TOMM20 TOMM5 TOMM7 TPI1 TPM1 TPM2 TPM3 TPM4 TPP1 TPST2 TPX2 TRA2B TRAPPC1 TREM1 TREML1 TRIB1 TRIM22 TRIM25 TSC22D1 TSPAN32 TSPAN33 TSPO TTYH3 TUBA1A TUBA1B TUBA1C TUBA4A TUBB TUBB1 TUBB4B TXN TXNIP TYMP TYMS TYROBP U2SURP UBA52 UBALD2 UBB UBE2C UBE2D1 UBE2D3 UBE2E3 UBE2F UBE2H UBE2J1 UBE2S UBL5 UNC13D UPP1 UQCR11 UQCRH UQCRQ USP16 USP3 VAMP2 VAMP5 VAMP8 VAPA VASP VCAN VCL VDAC3 VIM VKORC1 VMP1 VNN2 VPS28 VSIR WARS1 WBP2 WDR1 WDR83OS WFDC1 WIPF1 WTAP YBX1 YBX3 YIF1B YTHDC1 YWHAB YWHAE YWHAH ZBTB43 ZC3H15 ZCCHC17 ZDHHC19 ZEB2 ZFAND3 ZFAND5 ZFP36 ZFP36L1 ZFP36L2 ZNF106 ZYX
Column: Table4.xlsx-Sheet2-Unnamed_6

Paper: PMC12263689
